Paper: PMC9822106 (part 177 of 178)
Source: Rummagene, which extracts columns of genes from supplementary tables. Genes are given as human symbols even where the study used another organism, and not in the table's order.

Column: pcbi.1010761.s009.xlsx-Fib_GEMs-V6180
Genes (13): RELN, FASLG, TYW1B, APOBEC3H, CD1C, DUOXA2, SIGLEC14, GIMAP5, CLEC4E, KIR2DL1, GRAP2, KLRK1, PIK3CG

Column: pcbi.1010761.s009.xlsx-Fib_GEMs-V6181
Genes (13): GIMAP5, GJA4, PADI2, POU2AF1, TOGARAM2, TAS2R4, PAX5, WBP2NL, CD300LB, IL1A, NLRC3, TOX, CLEC4E

Column: pcbi.1010761.s009.xlsx-Fib_GEMs-V6183
Genes (14): SAA2, DEFB4A, GSTA1, PRICKLE4, MYO7A, KCNK12, HASPIN, CDCA7, SPRR2B, LILRB2, USF1, SBK1, SLC14A1, IPCEF1

Column: pcbi.1010761.s009.xlsx-Fib_GEMs-V6184
Genes (14): SIRPB1, PARP15, GIMAP7, CDKN2A, CDK1, UTF1, DRC2, ENHO, NRROS, RGS13, TOGARAM2, CYP24A1, GPR27, ADGRG3

Column: pcbi.1010761.s009.xlsx-Fib_GEMs-V6185
Genes (11): PRKCB, LAX1, C1QA, GOLGA7B, ENHO, IL17A, CYSRT1, PADI2, NLRP3, ELAPOR1, ZNF41

Column: pcbi.1010761.s009.xlsx-Fib_GEMs-V6186
Genes (10): CYSLTR1, RASGRP4, SULT1C4, PDCD1, DRC2, FCGBP, IKZF2, ZNF296, TMEM170B, ODAPH

Column: pcbi.1010761.s009.xlsx-Fib_GEMs-V6187
Genes (13): UBASH3A, LRRC2, CPNE5, CCR4, RHEX, CD28, PRSS57, WIPF3, CD22, VIPR2, CXCR6, HIGD1B, HASPIN

Column: pcbi.1010761.s009.xlsx-Fib_GEMs-V6188
Genes (14): PRG4, ZNF683, EOMES, GJA4, FCER1A, ARL11, MSR1, NLRC3, SIT1, MAL, PRKCB, SPI1, AMPD3, TXK

Column: pcbi.1010761.s009.xlsx-Fib_GEMs-V6189
Genes (17): MYCT1, CYBB, TREM2, ZNF816, DNHD1, NCR3, CD300LB, ZNF410, TIGIT, TRIM58, CXCR3, A2ML1, SPMIP8, KLRC4, THEMIS, EOMES, SLC27A2

Column: pcbi.1010761.s009.xlsx-Fib_GEMs-V6190
Genes (16): TM6SF1, CCR4, EOMES, TKTL1, APOBEC3H, CXCR3, TIGIT, IL23A, SPNS3, RGS13, KMO, MMP25, SHISAL2A, ARRDC5, CLDN1, CRCT1

Column: pcbi.1010761.s009.xlsx-Fib_GEMs-V6191
Genes (13): CD40LG, HASPIN, CNR2, BICDL1, LILRB1, IL23A, PIK3CG, ZC2HC1C, CLIC5, TF, TBX21, PLA2G2A, FCER2

Column: pcbi.1010761.s009.xlsx-Fib_GEMs-V6192
Genes (11): ADHFE1, LCE3D, SULT1B1, DENND1C, RINL, LTA, LILRB4, LRRC26, BANK1, HAVCR2, SCN3B

Column: pcbi.1010761.s009.xlsx-Fib_GEMs-V6193
Genes (16): TIMD4, ARRDC5, GPR18, FCER2, KCNA3, IL21R, CCRL2, ADAP1, BTBD9, CD1C, CRTAM, SLC16A10, IFNG, SLC14A1, HAVCR2, ROBO4

Column: pcbi.1010761.s009.xlsx-Fib_GEMs-V6194
Genes (16): IFNG, SULT2B1, CD3G, GALNT6, CR2, SIRPB1, CEACAM5, SSTR3, SLAMF7, NCR1, CD33, FXYD2, TIGIT, CCL13, TRPM2, VAV1

Column: pcbi.1010761.s009.xlsx-Fib_GEMs-V6195
Genes (14): NHLRC4, BLNK, MYEF2, CXCR2, SIRPB1, CD1E, CXCR6, P2RX1, RASGRP1, LRRC25, HIGD1B, FCRL3, JAKMIP1, SIRPG

Column: pcbi.1010761.s009.xlsx-Fib_GEMs-V6196
Genes (14): KIF21A, TNNC1, SBK1, VSIG4, CD96, MSR1, PLD4, FCER1A, C11orf21, TIPE2, LRRC7, BLM, LRRC26, CXCR5

Column: pcbi.1010761.s009.xlsx-Fib_GEMs-V6197
Genes (16): LAIR2, GLT1D1, DENND2D, CXCL17, PIK3CG, FOXP3, RASGRP4, IFNG, INAFM2, NFAM1, MSR1, SIRPB1, FFAR2, IL9R, TASL, RNASE6

Column: pcbi.1010761.s009.xlsx-Fib_GEMs-V6198
Genes (12): PADI2, NFAM1, AKAP5, GZMH, MS4A1, ZNF587B, NELL2, LILRA5, CCR6, SLAMF6, SHISAL2A, KREMEN2

Column: pcbi.1010761.s009.xlsx-Fib_GEMs-V6199
Genes (16): CCDC141, CXCR6, SLC27A2, NEU3, CCL18, MYH11, PCDH12, C5AR1, ZBTB39, IL17A, ARRDC5, NCR1, C12orf42, SH2D1B, TTC16, IFNG

Column: pcbi.1010761.s009.xlsx-Fib_GEMs-V6200
Genes (15): TRAT1, REM2, RAB37, NLRC4, CD300E, CD300LF, P2RX5, PLEKHB1, LIPT2, KIR3DL1, CD1C, ZNF862, BFSP2, ALOX5, KLRC1

Column: pcbi.1010761.s009.xlsx-Fib_GEMs-V6201
Genes (14): AOAH, KLK8, WIPF3, NIBAN3, TTC16, H4C16, PLB1, PDCD1, SH2D1A, SNAI3, CDH6, NTRK2, KLRC4, PABPC3

Column: pcbi.1010761.s009.xlsx-Fib_GEMs-V6202
Genes (16): EHF, IGLL5, L1TD1, KIF5C, CR2, PDCD1, TBX21, FCRL3, DEFB1, VAV3, LILRA1, AGAP4, TIMD4, SIRPB1, PROK2, SIGLEC1

Column: pcbi.1010761.s009.xlsx-Fib_GEMs-V6203
Genes (15): TRIM58, VSIG1, LILRA6, LY86, APOBEC3H, L1TD1, RND1, COLGALT2, ASB2, RAB37, LIM2, KIF5C, UTS2, ANO9, AMY2B

Column: pcbi.1010761.s009.xlsx-Fib_GEMs-V6204
Genes (15): MMRN2, CR2, FAM177B, PYHIN1, OVOL1, LY86, GPR15LG, IL3RA, SPIB, MACC1, SULT1A3, SLC27A2, FOLR3, MUC4, ZNF831

Column: pcbi.1010761.s009.xlsx-Fib_GEMs-V6205
Genes (14): TRAT1, TTN, IKZF3, CATSPER2, ZBTB32, ABCA4, MMP25, NLRP3, KCNQ1, GGT1, MPV17L, FUT7, CD19, IQCN

Column: pcbi.1010761.s009.xlsx-Fib_GEMs-V6206
Genes (16): PDE6B, IL17RB, CLEC4E, FCER2, CEACAM21, MKI67, NFAM1, IL2, NMUR1, TMPRSS11D, FGD3, MCTP1, MACC1, RNASE7, SCML4, MORN3

Column: pcbi.1010761.s009.xlsx-Fib_GEMs-V6207
Genes (14): SIRPG, CCDC180, MMP12, ACSM3, CTSW, WIPF3, KIF19, AMY2B, ABCA4, SLAMF6, PARP15, ZC3H12D, PLCH2, HAVCR2

Column: pcbi.1010761.s009.xlsx-Fib_GEMs-V6208
Genes (12): KIR2DL1, WIPF3, CD28, MSMB, TNFRSF25, TESPA1, CTLA4, SLC14A1, HASPIN, SMIM22, RNASE6, KLHL6

Column: pcbi.1010761.s009.xlsx-Fib_GEMs-V6209
Genes (11): VIPR1, LY9, CX3CR1, SLA2, OPRL1, IFNG, CD4, ODAPH, UBASH3A, GPR141, CD33

Column: pcbi.1010761.s009.xlsx-Fib_GEMs-V6210
Genes (10): ZBED2, FAM177B, CXCR6, PRSS8, GPAT3, KLK8, FCGBP, GALNT6, FASLG, TMIGD2

Column: pcbi.1010761.s009.xlsx-Fib_GEMs-V6211
Genes (12): SMPD3, ERP27, ARHGEF15, IL18RAP, MLC1, P2RX1, CXCR6, FAM3D, ARRDC5, SH2D3A, GIMAP7, BTK

Column: pcbi.1010761.s009.xlsx-Fib_GEMs-V6212
Genes (13): KIR3DL2, C16orf54, MBOAT1, ZNF564, PPIAL4G, EOMES, CCR5, TTC22, UCN, B3GAT1, PDE6B, DIPK2B, FCRL6

Column: pcbi.1010761.s009.xlsx-Fib_GEMs-V6213
Genes (12): SPMIP8, SH3BGRL2, CR2, LILRB2, RBKS, SPN, S100Z, NLRC3, TNFRSF13C, SLC27A2, P2RY13, HK3

Column: pcbi.1010761.s009.xlsx-Fib_GEMs-V6214
Genes (17): CEP128, LGALS9B, SLAMF6, CPEB3, CTSW, TF, SIRPB1, TAGAP, CPNE5, CCR2, PPIAL4G, SLC14A1, FPR3, GPR15LG, SOX2, LY9, NCR3

Column: pcbi.1010761.s009.xlsx-Fib_GEMs-V6215
Genes (13): SCGB1A1, IRF5, SIGLEC10, TXK, CEACAM5, LRRC69, PLCH2, TRAT1, P2RX5, OSM, CD244, C12orf42, BANK1

Column: pcbi.1010761.s009.xlsx-Fib_GEMs-V6216
Genes (13): CD200R1, FUT7, TMPRSS2, SP140, CARMIL2, GPR171, CXorf65, MBNL3, TLR8, MPZL2, HPGD, LYPD2, GAPT

Column: pcbi.1010761.s009.xlsx-Fib_GEMs-V6217
Genes (14): TBXAS1, TMC5, EOMES, CD300A, SLC27A2, SMPD3, ABCA7, RASGRP4, SLC6A14, ZSCAN12, KLRC2, OCLN, CEACAM4, UPK1B

Column: pcbi.1010761.s009.xlsx-Fib_GEMs-V6218
Genes (13): HEPHL1, OLR1, USP6, ZC3H12D, SIRPB1, AKAP5, MS4A4A, P2RY14, C1QC, GDPGP1, FGD2, MYEF2, LIPE

Column: pcbi.1010761.s009.xlsx-Fib_GEMs-V6219
Genes (13): FCRL3, DRC2, ZAP70, PPP2R2B, KIR2DL3, SPI1, SPN, IL9R, CEACAM5, FAM24B, KREMEN2, CLDN3, STATH

Column: pcbi.1010761.s009.xlsx-Fib_GEMs-V6220
Genes (15): FASLG, CABP4, PDCD1, APOBEC3H, DUOXA2, AQP9, MSMP, HIGD1B, TMIGD2, KIR3DL2, CLEC10A, GJB6, C2CD2L, TFPI2, GNG4

Column: pcbi.1010761.s009.xlsx-Fib_GEMs-V6221
Genes (14): PGLYRP2, ZNF525, IQCN, CLCA4, ERMN, CD3G, KIR2DL1, IFNG, CALML5, MAL, CEACAM5, PLCH2, CD101, TLR10

Column: pcbi.1010761.s009.xlsx-Fib_GEMs-V6222
Genes (16): IPCEF1, SH2D1B, NUP210, SCGB1A1, FCRL3, TESPA1, ADGRG3, HAVCR2, S1PR5, SIRPB2, B3GAT1, H4C16, FAM110D, CABP4, TLR10, H1-3

Column: pcbi.1010761.s009.xlsx-Fib_GEMs-V6223
Genes (16): SNX22, SBK1, NCCRP1, SIDT1, PTPRB, FOXP3, CLDN3, TAS2R4, SCEL, KCNQ1, OSM, TLR10, KRABD2, FCRL3, AZGP1, RHEX

Column: pcbi.1010761.s009.xlsx-Fib_GEMs-V6224
Genes (14): TPSAB1, IGFLR1, MCOLN2, TTC16, ABCD2, NCR1, FCHO1, CR1, CABP4, ARL11, SPIB, COL19A1, ADGRF1, KLRC4

Column: pcbi.1010761.s009.xlsx-Fib_GEMs-V6225
Genes (16): MMP25, IL22, TNNI2, MRC1, SLAMF1, KREMEN2, SPINK6, ANKRD22, IL9R, SHISAL2A, NR5A2, IL2, FCGR2B, APLN, MYB, NPIPB4

Column: pcbi.1010761.s009.xlsx-Fib_GEMs-V6226
Genes (11): TNFRSF8, GPR15LG, CD8A, SH3BGRL2, ALDH3A1, ACSL6, CNR2, P2RY14, CD200R1, CA9, L1TD1

Column: pcbi.1010761.s009.xlsx-Fib_GEMs-V6227
Genes (16): ST6GALNAC3, NCR1, SPN, CD244, SAMD3, SLAMF1, IL9R, C12orf42, TMEM156, BICDL1, C11orf21, FMO5, SERPINB13, PCSK1N, IL36G, LRRC26

Column: pcbi.1010761.s009.xlsx-Fib_GEMs-V6228
Genes (14): IL9R, CD6, SPINK2, FCRL3, SMPD3, BCL2L14, SMOC2, ABCB1, TMPRSS11E, SLC24A4, ALOX5, ACSL6, SLA, SEC31B

Column: pcbi.1010761.s009.xlsx-Fib_GEMs-V6229
Genes (14): FAM177B, DNASE1L3, SOX17, TNXB, GPR34, CD28, PTCRA, NLRC3, LIN37, CD226, SLC24A4, DTHD1, RNASE7, CLEC4E

Column: pcbi.1010761.s009.xlsx-Fib_GEMs-V6230
Genes (13): SOX17, CSF1R, RAB39B, TNFSF15, SDR16C5, IL26, CXCR5, RGL4, KLRC1, ACRBP, TKTL1, F5, CHRNE

Column: pcbi.1010761.s009.xlsx-Fib_GEMs-V6231
Genes (13): C16orf54, LRRC37A2, EPHA1, OLR1, ACSL6, SBK1, TOR4A, NCR3, TNFRSF13C, ALOX5, ACRBP, ALDH3A1, ZNF441

Column: pcbi.1010761.s009.xlsx-Fib_GEMs-V6232
Genes (13): ZBED2, MS4A1, IL23A, LILRA6, WBP2NL, NELL2, REM2, KIR3DL2, MCEMP1, ARRDC5, BTK, ARHGEF37, P2RY8

Column: pcbi.1010761.s009.xlsx-Fib_GEMs-V6233
Genes (10): LCE3D, MYB, TMPRSS11D, SEZ6, TRAT1, KCNQ1, SPRR2B, ESR2, TAS2R4, SPI1

Column: pcbi.1010761.s009.xlsx-Fib_GEMs-V6234
Genes (12): CASS4, PLCH2, GGT1, KLRK1, IL17RB, LTA, CLEC4D, XCL2, LILRA5, ERMN, ARHGEF15, PACSIN1

Column: pcbi.1010761.s009.xlsx-Fib_GEMs-V6235
Genes (13): UCN, DRC2, CD28, TXK, TMEM86B, SNX20, LILRA5, MYO15B, PCOLCE2, TGFA, KLRB1, SPRR2B, CEACAM4

Column: pcbi.1010761.s009.xlsx-Fib_GEMs-V6236
Genes (16): KCNQ1, ACTL8, TNNC1, ZBTB26, MPZ, ZNF683, B3GAT1, TIMD4, CD24, ACSL6, PLCH2, CD5, SLAMF1, KIFC2, HIGD1B, KCNK5

Column: pcbi.1010761.s009.xlsx-Fib_GEMs-V6237
Genes (14): IL17A, TMIGD2, IL9R, ODAPH, TRIM58, KLRC4, NLRC4, TMPRSS6, C1QC, ZKSCAN2, RLN1, CD8B, FXYD2, FAM25A

Column: pcbi.1010761.s009.xlsx-Fib_GEMs-V6238
Genes (15): SOSTDC1, CD8B, CEACAM21, PLAC8, PRG4, KMO, EOMES, NME8, FXYD7, P2RX1, SBK1, ADGRF1, PKHD1L1, UBAP1L, IRF5

Column: pcbi.1010761.s009.xlsx-Fib_GEMs-V6239
Genes (13): AOC1, MORN3, GIPR, PLCH2, DPEP2, GGT1, FXYD7, SLAMF7, SH2D1A, PI16, KIR2DL3, SLFN13, SHD

Column: pcbi.1010761.s009.xlsx-Fib_GEMs-V6240
Genes (16): RNASE6, ZNF296, NUP210, CRTAM, ZNF75D, LILRB3, SHISAL2A, SH2D1A, GPR146, TNFSF8, XCL1, SDR42E2, HAMP, BLK, OSM, CXCR6

Column: pcbi.1010761.s009.xlsx-Fib_GEMs-V6241
Genes (10): SERPINB13, PITPNM2, TFEC, ATP6V1E2, SLC14A1, FFAR2, NPW, DPEP2, CD300LF, H4C16

Column: pcbi.1010761.s009.xlsx-Fib_GEMs-V6242
Genes (16): KCNK12, NAP1L2, HEPHL1, TF, KBTBD8, SLC45A3, PLAC8, FPR3, CDCA7, WIPF3, NCCRP1, SIGLEC14, FGD3, GIMAP8, PTPRB, CD3G

Column: pcbi.1010761.s009.xlsx-Fib_GEMs-V6243
Genes (13): SPN, GPR55, S1PR5, ARHGEF15, JAKMIP1, TOGARAM2, LRRC69, SIGLEC10, LGALS9B, IVL, ZNF683, ZNF319, ASGR2

Column: pcbi.1010761.s009.xlsx-Fib_GEMs-V6244
Genes (11): HK3, CR2, STX1A, BFSP2, IL26, NPW, TM6SF1, ITK, GPR171, SLAMF6, MS4A4A

Column: pcbi.1010761.s009.xlsx-Fib_GEMs-V6245
Genes (15): SLC4A8, LRRC26, LCE3D, IL17A, TTC16, UTS2, DOCK2, TCAP, GPR160, SBK1, LAT2, LILRB4, ADAP2, CLEC4E, GIMAP8

Column: pcbi.1010761.s009.xlsx-Fib_GEMs-V6246
Genes (12): SNX22, PABPC3, JAML, CA9, H1-3, ACRBP, FLT4, WDFY4, TTC9, MACC1, MSR1, GFI1

Column: pcbi.1010761.s009.xlsx-Fib_GEMs-V6247
Genes (16): CIMIP2B, UTS2, FCGR2B, ABCB1, LILRA5, CD22, TMPRSS6, ACSM3, TIMD4, CX3CR1, TAS2R4, P2RY8, IRF5, TNFSF14, PDIK1L, LTA

Column: pcbi.1010761.s009.xlsx-Fib_GEMs-V6248
Genes (11): INSL3, B3GNT7, MILR1, KLRC4, SIDT1, GPR160, TMEM182, LIM2, P2RX1, PDCD1, LILRB2

Column: pcbi.1010761.s009.xlsx-Fib_GEMs-V6249
Genes (14): NLRP2, SCN3B, KIF19, TRIM58, CLEC5A, CD226, AGFG2, TMPRSS6, HIGD1B, LMTK1, NIBAN3, GPR171, IGSF6, ARRDC5

Column: pcbi.1010761.s009.xlsx-Fib_GEMs-V6250
Genes (9): P2RY10, GPR141, CIITA, TASL, ASRGL1, SIRPB1, SLAMF1, SCML4, CD300C

Column: pcbi.1010761.s009.xlsx-Fib_GEMs-V6251
Genes (13): FPR3, FCRL1, PRKCQ, TMPRSS6, LY9, TNFRSF8, CCDC141, N4BP3, LRCOL1, C5AR1, DPF3, CDH6, PLEKHB1

Column: pcbi.1010761.s009.xlsx-Fib_GEMs-V6252
Genes (11): CD40LG, FAM177B, SMPD3, TRAPPC9, PDE1B, TASL, PACSIN1, ABCA7, SPRR2B, MUCL1, CR2

Column: pcbi.1010761.s009.xlsx-Fib_GEMs-V6253
Genes (12): LILRA4, LILRA5, LILRA1, MACC1, SP140, PGLYRP2, TBX21, PKIB, LPAR5, FCRL1, UBASH3A, SIGLEC14

Column: pcbi.1010761.s009.xlsx-Fib_GEMs-V6254
Genes (16): NLRC4, TMPRSS11E, CEACAM21, FAM177B, CARMIL2, OPRM1, CD22, KRT80, VIPR2, LRCOL1, TPSAB1, MS4A1, ZNF683, NCR3, TMC5, GPR18

Column: pcbi.1010761.s009.xlsx-Fib_GEMs-V6255
Genes (12): CRTAM, TGM1, PPP1R16B, CD163, CXCR6, IL2, CD244, CTLA4, GPR160, B3GAT1, MYO7A, SGSM1

Column: pcbi.1010761.s009.xlsx-Fib_GEMs-V6256
Genes (15): RNASE7, GZMH, C16orf54, SDR42E2, PI16, SCML4, GPR171, ADGRG3, LLGL2, MS4A1, DAPK1, CD6, PLEKHB1, CD28, VNN1

Column: pcbi.1010761.s009.xlsx-Fib_GEMs-V6257
Genes (11): ADAP2, RLN1, MAL, ZNF813, CYP24A1, CES4A, BTK, PTCRA, ERMN, OTOA, AGR3

Column: pcbi.1010761.s009.xlsx-Fib_GEMs-V6258
Genes (12): ODAPH, MMP25, SP140, GOLGA7B, LGR6, VNN2, MSLN, PRSS57, ABAT, TTN, KRT23, SMPD3

Column: pcbi.1010761.s009.xlsx-Fib_GEMs-V6259
Genes (14): NIBAN3, SIRPB2, ARRDC5, ARL11, GARIN2, AGMAT, PLAAT2, CD163, CLEC4C, SPINK6, SLAMF6, UTF1, LIM2, FAM25A

Column: pcbi.1010761.s009.xlsx-Fib_GEMs-V6260
Genes (17): NME8, KIF19, MAL, SERPINB4, CD163, ACRBP, BRSK1, AGER, TPSB2, MYB, IL12RB2, TMIGD2, CCL22, HAVCR2, P2RY8, TMPRSS6, RGL4

Column: pcbi.1010761.s009.xlsx-Fib_GEMs-V6261
Genes (15): SIGLEC10, GPR18, TMPRSS6, P2RY10, PDIK1L, LILRA6, ZNF382, RGL4, CMTM2, OVOL1, STEAP4, SNX20, KLK11, IL2, PRG4

Column: pcbi.1010761.s009.xlsx-Fib_GEMs-V6262
Genes (12): LTF, SLAMF9, TMEM182, PCOLCE2, FCER1A, OVOL1, CABLES2, P2RY8, IL17A, GPX2, KRT23, PRKCB

Column: pcbi.1010761.s009.xlsx-Fib_GEMs-V6263
Genes (15): CLDN1, APOA1, CD8B, CD40LG, FPR3, TNFSF14, ABCB1, PLAAT2, SPMIP8, GDPGP1, KIR3DL2, ZNF280B, TBX21, ZBTB18, SOX17

Column: pcbi.1010761.s009.xlsx-Fib_GEMs-V6264
Genes (16): SLC6A14, FDXACB1, ZBTB32, FGD3, PAX5, GFI1, SH2D1A, P2RX5, ADGRF1, TREM2, ZNF554, PIK3CG, PIK3R5, SLAMF6, MB, MSMP

Column: pcbi.1010761.s009.xlsx-Fib_GEMs-V6265
Genes (15): IRAG2, HIGD1B, PPIAL4G, ZNF296, RGL4, KLRC4, TNFRSF17, BCAS1, ST6GALNAC3, PAX5, OSM, TM6SF1, ZNF552, CARD11, CLDN3

Column: pcbi.1010761.s009.xlsx-Fib_GEMs-V6266
Genes (12): CNR2, ZNF683, CD22, SLAMF7, ZBED2, SMIM22, CST6, EDN2, PRKCB, GNA15, ATP1A3, CD300A

Column: pcbi.1010761.s009.xlsx-Fib_GEMs-V6267
Genes (11): ZNF80, SCGB1A1, KLRC1, LRRC37A2, ZNF280B, CELA1, TNFSF14, KBTBD8, SDS, CEACAM21, MRC1

Column: pcbi.1010761.s009.xlsx-Fib_GEMs-V6268
Genes (13): RHEX, HS3ST1, CD28, ZBP1, STATH, MRPL38, KLRK1, TBX21, ADH7, ZNF831, HPGD, LAX1, PPIAL4G

Column: pcbi.1010761.s009.xlsx-Fib_GEMs-V6269
Genes (14): COLGALT2, PRG4, BCL2L14, EMCN, CD200R1, RAP1GAP2, NCAM1, GPR171, FXYD7, CD72, SP140, SNX20, TPSAB1, GIMAP8

Column: pcbi.1010761.s009.xlsx-Fib_GEMs-V6270
Genes (11): CX3CR1, MAGEE1, MPZ, NUP210, PTPRO, KMO, P2RY10, PRKCQ, NUDT17, XCL1, SDS

Column: pcbi.1010761.s009.xlsx-Fib_GEMs-V6271
Genes (16): TAS2R14, ZNF540, PIP5K1B, IL22, TLR8, MMRN2, SCGB1A1, CD300C, KIR3DL2, NCR3, ZNF571, BICDL1, MUC16, ANKRD55, SERPINB13, IL12RB2

Column: pcbi.1010761.s009.xlsx-Fib_GEMs-V6272
Genes (13): PARD6B, GZMM, NHLRC4, DUOXA2, FXYD7, SERPINB13, P2RY10, SPINK2, NIBAN3, SH2D1A, REM2, MYCL, TPSAB1

Column: pcbi.1010761.s009.xlsx-Fib_GEMs-V6273
Genes (12): LIPT2, SHD, FCAR, FAM78A, TMPRSS11A, TFEC, H4C16, SIRPB2, SCN9A, SPRR2B, TTC16, ADGRF1

Column: pcbi.1010761.s009.xlsx-Fib_GEMs-V6274
Genes (11): SDS, TXK, TMIGD2, TRAT1, KCNA3, SLC9B1, SHISAL2A, C16orf54, RGL4, IL17A, MYBL1

Column: pcbi.1010761.s009.xlsx-Fib_GEMs-V6276
Genes (13): PDCD1, NOSTRIN, DRC2, FCHO1, GNA15, KRT23, HK3, LY9, CXCR5, ZNF280B, TMPRSS11D, CD300C, CAPN12

Column: pcbi.1010761.s009.xlsx-Fib_GEMs-V6277
Genes (13): NLRC3, ANO9, SSTR3, SLAIN1, FGD2, FCRL3, RNASE2, GZMM, PLAAT2, STAP1, GALNT6, CLEC5A, CEACAM4

Column: pcbi.1010761.s009.xlsx-Fib_GEMs-V6278
Genes (12): CRTAM, SSTR3, WBP1, HCAR2, SH2D1A, CLCA4, GPR141, NIBAN3, AOAH, IRF5, PSD4, MS4A2

Column: pcbi.1010761.s009.xlsx-Fib_GEMs-V6280
Genes (15): LILRB2, ARHGAP25, TMPRSS11A, SIGLEC14, IL2, ERMN, NIBAN3, XCL2, KIR3DL2, FCGR2B, PTPRO, TIGD7, RGL4, IGSF22, COLGALT2

Column: pcbi.1010761.s009.xlsx-Fib_GEMs-V6281
Genes (14): IL22, MYB, SAMD3, FBXO41, PRSS57, CD300LB, FAM169A, HCAR3, SLAMF6, RADX, NDST2, XCL1, SLC27A2, SH2D1A

Column: pcbi.1010761.s009.xlsx-Fib_GEMs-V6282
Genes (11): LAX1, TAS2R4, FOLR2, GPR141, MMP25, SLC14A1, IL22, PIK3R5, UTF1, MATK, PDE1B

Column: pcbi.1010761.s009.xlsx-Fib_GEMs-V6283
Genes (15): CARMIL2, OPRM1, USF1, TAL1, PTGIS, NCR3, PDCD1, GABRP, ENO3, LILRA2, TTC16, FCGBP, TRIM58, CD300C, KMO

Column: pcbi.1010761.s009.xlsx-Fib_GEMs-V6284
Genes (13): TIGIT, CLDN4, SIRPG, CD22, GPR141, HK3, SPRR2B, CEACAM4, PPIAL4G, PLA2G7, CXorf65, FBXO41, IRF5

Column: pcbi.1010761.s009.xlsx-Fib_GEMs-V6285
Genes (12): H2BC11, TGM1, WBP2NL, FGD2, ATP1A3, CLDN3, TMPRSS11B, MS4A2, ABCA7, ACTL8, SIRPG, GPR141

Column: pcbi.1010761.s009.xlsx-Fib_GEMs-V6286
Genes (14): SPTSSB, TMPRSS11B, ARAP2, ERP27, CHIT1, ACTL8, P2RY10, DNASE1L3, POU2AF1, JAKMIP1, SCGB1A1, XCL1, TRIM58, SLC9B1

Column: pcbi.1010761.s009.xlsx-Fib_GEMs-V6287
Genes (13): SLAMF1, BCL2L14, BRICD5, CD3G, THEMIS, CTSG, GZMH, IGSF6, RNASE2, AMTN, EOMES, PIP, MS4A2

Column: pcbi.1010761.s009.xlsx-Fib_GEMs-V6288
Genes (11): LRRC69, CLEC4C, SLAMF6, LGALS9B, PAX5, ERCC6, ERP27, TLR8, PGLYRP2, TNFRSF8, HK3

Column: pcbi.1010761.s009.xlsx-Fib_GEMs-V6289
Genes (12): GPR34, GRAMD1B, ADM5, MYL1, CEACAM5, S100Z, NELL2, KLHL26, MBOAT1, PDE1B, TASL, CD1C

Column: pcbi.1010761.s009.xlsx-Fib_GEMs-V6290
Genes (13): ZNF410, CARNS1, CR2, NAP1L2, C20orf204, MS4A2, C12orf42, TOGARAM2, KIR3DL1, INSL3, CCR6, TNFRSF8, FGF4

Column: pcbi.1010761.s009.xlsx-Fib_GEMs-V6291
Genes (14): CD22, C1QC, CD28, PRG4, CARD11, FOLR2, TXK, CYB5R5, IRF5, XCL2, XCL1, CLEC4G, IRF4, TESPA1

Column: pcbi.1010761.s009.xlsx-Fib_GEMs-V6293
Genes (11): FAM3D, UTS2, CRTAM, TNNT3, SIRPB2, OLIG1, KRT4, EPHA1, BLNK, MYB, CCDC191

Column: pcbi.1010761.s009.xlsx-Fib_GEMs-V6294
Genes (12): SGSM1, PNMA5, DNASE1L3, FCRL3, LILRB1, ESR2, KLK6, TAL1, BCL2L14, GFI1, KRT1, BCAS1

Column: pcbi.1010761.s009.xlsx-Fib_GEMs-V6295
Genes (15): CTSG, DNASE1L3, CD22, SCML4, CLEC4G, CD200R1, IL2, SBK1, LILRA1, FAM177B, SP140, IL1A, SMIM22, CCR4, STAC3

Column: pcbi.1010761.s009.xlsx-Fib_GEMs-V6297
Genes (13): CNR2, TNFRSF13C, KIR3DL2, MAL, LRFN1, P2RY10, LRRC26, PARD6A, MUC4, SHISAL2A, LILRA4, TNFSF8, KLK10

Column: pcbi.1010761.s009.xlsx-Fib_GEMs-V6298
Genes (13): SCML4, TNNC1, ELAPOR1, XCL1, ERMN, PIP5K1B, ACRBP, LILRB2, DMGDH, SP140, NCR3, PARP15, RNASE7

Column: pcbi.1010761.s009.xlsx-Fib_GEMs-V6299
Genes (14): TMPRSS2, FLT4, GIMAP8, LILRB4, PAX5, ZXDA, GOLGA8Q, CTSG, CD40LG, IL2, HEPHL1, P2RY10, PIP, NIBAN3

Column: pcbi.1010761.s009.xlsx-Fib_GEMs-V6300
Genes (12): CLEC4D, ARRDC5, ZNF845, CD2, CD96, ANKRD55, FCRL1, TMEM154, KLRC4, S100Z, HAMP, FOXP3

Column: pcbi.1010761.s009.xlsx-Fib_GEMs-V6301
Genes (13): FAM177B, PRG4, PPIAL4G, FGF4, TPSB2, CXCR2, CD244, OPRM1, SPTSSB, OLR1, LY9, IRF5, FXYD7

Column: pcbi.1010761.s009.xlsx-Fib_GEMs-V6302
Genes (12): IL12RB2, MS4A1, SPIB, CD40LG, NCR3, XCL2, TBX21, OTOA, CD300LF, LILRA1, S100Z, RHEX

Column: pcbi.1010761.s009.xlsx-Fib_GEMs-V6303
Genes (14): PRSS57, SLC6A14, RAP1GAP2, GIMAP8, TMPRSS6, CTLA4, FAM25A, GPA33, ZNF683, CD101, SCML4, NCR1, RADX, CD300LB

Column: pcbi.1010761.s009.xlsx-Fib_GEMs-V6304
Genes (11): P2RY13, CABP4, PGLYRP2, TGFA, CLNK, CD40LG, CD244, CLCA4, AMTN, SCEL, IL2

Column: pcbi.1010761.s009.xlsx-Fib_GEMs-V6305
Genes (10): SLAMF6, CLEC4C, SIGLEC14, SOSTDC1, NOD2, TKTL1, TPSB2, CASS4, ADGRF1, MS4A2

Column: pcbi.1010761.s009.xlsx-Fib_GEMs-V6306
Genes (14): CARMIL2, KLK10, HUS1B, ST6GAL1, SGSM1, TFEC, ZNF2, SIGLEC5, LLGL2, CD177, MZB1, RNASE7, TGM1, TNNC2

Column: pcbi.1010761.s009.xlsx-Fib_GEMs-V6307
Genes (13): CARMIL2, LILRA1, SDS, UTS2, PDE6B, PIP5K1B, ARL11, DNASE1L3, SIRPG, P2RY8, SLC24A4, ZBP1, CCR5

Column: pcbi.1010761.s009.xlsx-Fib_GEMs-V6308
Genes (13): IL17RB, TPSAB1, IGLL5, ALDH3A1, CD96, WDFY4, SCML4, TESPA1, MUC16, MPZ, TNNC1, FCHO1, EBI3

Column: pcbi.1010761.s009.xlsx-Fib_GEMs-V6309
Genes (14): TMPRSS11B, CD3G, ZBED2, RLN2, GDF10, FCHO1, KLRC4, ADGRF1, NCR3, MS4A1, PPP2R2B, S100Z, CHIT1, FASLG

Column: pcbi.1010761.s009.xlsx-Fib_GEMs-V6310
Genes (14): ALDH3A1, MUC4, SIGLEC10, LRRC69, PAX5, TNFSF15, ZBTB32, RAB39B, ENHO, SCGB1A1, EPHA1, STATH, RNF39, LILRB4

Column: pcbi.1010761.s009.xlsx-Fib_GEMs-V6311
Genes (13): GFI1, ATP1A3, PROCA1, FGD2, FCRL1, TMIGD2, C12orf42, NUP210, ADH7, FCRL3, GLT1D1, CLDN10, IL22

Column: pcbi.1010761.s009.xlsx-Fib_GEMs-V6312
Genes (12): LILRB2, MACC1, SHISAL2A, PPIAL4G, EDN2, PKHD1L1, PLD4, RNF43, JAKMIP1, CTLA4, CD1A, IL17A

Column: pcbi.1010761.s009.xlsx-Fib_GEMs-V6313
Genes (13): RGS9, ZNF831, RNASE7, TMEM86B, PIGR, PLD4, TNNT3, KBTBD11, P2RY13, SDS, SCEL, ZNF571, TBX21

Column: pcbi.1010761.s009.xlsx-Fib_GEMs-V6314
Genes (17): CD1E, SPIB, ZC3H12D, KLRC1, C12orf60, MBOAT1, ACRBP, GPR18, ATP1A3, TMPRSS6, ZNF831, DNASE1L3, SIRPB1, PCOLCE2, KMO, MYL2, PTPRO

Column: pcbi.1010761.s009.xlsx-Fib_GEMs-V6315
Genes (14): S100Z, B3GAT1, LY9, KCNK5, MS4A2, JAKMIP1, TM6SF1, KLRC4, AOAH, SLC27A2, CCR2, TNFSF8, TFR2, MAL

Column: pcbi.1010761.s009.xlsx-Fib_GEMs-V6316
Genes (11): CARNS1, NIBAN3, LAIR2, CD40LG, ATP1A3, RAB39B, CLEC4C, IGSF6, CLEC4G, DRC2, CELA1

Column: pcbi.1010761.s009.xlsx-Fib_GEMs-V6317
Genes (13): CEACAM4, ZBTB32, CCL23, AGR3, C16orf54, ABCD2, LRRC69, PLD4, CNR2, POU2AF1, NCR3, RAP1GAP2, P2RX1

Column: pcbi.1010761.s009.xlsx-Fib_GEMs-V6318
Genes (10): GPA33, MLC1, PIP5K1B, ZNF280B, CD300LF, CPA5, ODAPH, KLK1, FAM3D, TAGAP

Column: pcbi.1010761.s009.xlsx-Fib_GEMs-V6319
Genes (11): DPF3, LLGL2, FLVCR2, P2RY14, HEPHL1, CD300C, SPINK5, PI16, TIPE2, UTS2, TMPRSS11B

Column: pcbi.1010761.s009.xlsx-Fib_GEMs-V6321
Genes (12): LILRA4, BLNK, CHST13, LPAR5, MSMB, PPIAL4G, MEFV, CD244, CEACAM4, CLCA4, IL36G, DPEP2

Column: pcbi.1010761.s009.xlsx-Fib_GEMs-V6322
Genes (14): CD1E, FXYD2, CD300LB, GPR18, PAX5, TOGARAM2, GABRP, NIBAN3, SIRPB1, WBP2NL, CNR2, IL22, COL19A1, SERPINB13

Column: pcbi.1010761.s009.xlsx-Fib_GEMs-V6323
Genes (13): XCL2, SULT1B1, HIGD1B, C12orf42, TMPRSS11D, CD1E, TNFRSF17, SIRPG, PACSIN1, CIITA, NOSTRIN, PNMA5, CPA3

Column: pcbi.1010761.s009.xlsx-Fib_GEMs-V6324
Genes (10): CIMIP2B, CELA1, C10orf95, JAKMIP1, BICDL1, GZMH, DHRS9, ARL11, MCEMP1, UCN

Column: pcbi.1010761.s009.xlsx-Fib_GEMs-V6325
Genes (12): MRPL38, DNASE1L3, GPR18, NUP210, NCR1, POU2AF1, BTK, TMPRSS11E, LILRB4, CLNK, SIRPG, SPINK5

Column: pcbi.1010761.s009.xlsx-Fib_GEMs-V6326
Genes (11): PLCB2, KIR3DL1, UTS2, LMTK3, SBK1, MLC1, P2RY13, HAVCR2, FCER2, SHD, CLEC4C

Column: pcbi.1010761.s009.xlsx-Fib_GEMs-V6327
Genes (13): IL18RAP, CEACAM5, XCL2, NCR3, CTLA4, CCR5, SHD, SBK1, SPI1, P2RY10, UPK1B, MAL, LCE3D

Column: pcbi.1010761.s009.xlsx-Fib_GEMs-V6328
Genes (13): UTF1, DPEP2, ATG9B, CARNS1, FCER2, P2RY10, TTN, ACTL8, SLAMF6, SSTR3, N4BP3, CLEC4G, CD244

Column: pcbi.1010761.s009.xlsx-Fib_GEMs-V6330
Genes (13): MYCL, C16orf54, NXPH4, OPRM1, AZGP1, HDC, FOLR2, ZNF257, LILRB2, CHST13, IL26, RGL4, EHF

Column: pcbi.1010761.s009.xlsx-Fib_GEMs-V6331
Genes (11): XCL2, SPNS3, IL26, KIR2DL4, CD300C, STRADA, BICDL1, OTOA, CD200R1, CD209, PGLYRP2

Column: pcbi.1010761.s009.xlsx-Fib_GEMs-V6332
Genes (12): LRFN1, FCHO1, TMIGD2, CD300C, VSIG1, NLRC4, GGT1, CHIT1, ACRBP, ACTA1, SIDT1, ZBTB32

Column: pcbi.1010761.s009.xlsx-Fib_GEMs-V6333
Genes (14): A2ML1, KRT1, C12orf42, LPL, CD86, CLCA4, FXYD7, LY9, PGLYRP2, CTSG, TPSB2, PRG4, SHD, ZAP70

Column: pcbi.1010761.s009.xlsx-Fib_GEMs-V6334
Genes (14): JAKMIP1, TRPM2, SDR16C5, ICA1L, KIR3DL2, CALML5, FXYD7, CTSG, TNNI2, ZNF257, TESPA1, SULT1B1, SLAMF6, TAL1

Column: pcbi.1010761.s009.xlsx-Fib_GEMs-V6336
Genes (10): RGL4, CCR2, HK3, ARHGAP19, TNFSF15, NLRC4, LAIR2, CD300C, RAB39B, ANKRD55

Column: pcbi.1010761.s009.xlsx-Fib_GEMs-V6337
Genes (13): SERPINB13, ZNF564, ESR2, NPPC, PIP, ANKRD22, SIGLEC14, CCR5, MYO7A, TAGAP, IL2, TESPA1, SIGLEC5

Column: pcbi.1010761.s009.xlsx-Fib_GEMs-V6338
Genes (13): UTS2, CR2, IL22, SLC6A14, GNG4, CLEC10A, CD300LF, BFSP2, CTSG, CELA1, SPINK2, OPRM1, LILRA1

Column: pcbi.1010761.s009.xlsx-Fib_GEMs-V6339
Genes (13): SLC14A1, CD300LB, MCEMP1, SIRPB2, TTN, PRG4, ABCD2, SIGLEC5, FGD2, ALDH3A1, LTA, TLR8, SCEL

Column: pcbi.1010761.s009.xlsx-Fib_GEMs-V6340
Genes (11): CXorf65, SIGLEC5, CIMIP2B, CLEC5A, FXYD7, ABCD2, SIRPB2, ARK2C, DRC2, LILRA5, CHST13

Column: pcbi.1010761.s009.xlsx-Fib_GEMs-V6341
Genes (10): ARL11, CD300LB, LTA, RGL4, CLEC4C, GPR18, SIGLEC10, TMIGD2, SIGLEC1, BFSP2

Column: pcbi.1010761.s009.xlsx-Fib_GEMs-V6342
Genes (10): SLAMF6, FCRL3, PTCRA, GNG4, TAGAP, LILRB1, IL17A, MYO7A, RNF43, OPRM1

Column: pcbi.1010761.s009.xlsx-Fib_GEMs-V6343
Genes (13): TMPRSS11D, CD3G, CCR5, FLVCR2, ZBTB32, P2RY10, CCR6, EHF, GOLGA8Q, FCER1A, PIP5K1B, MSMP, WBP2NL

Column: pcbi.1010761.s009.xlsx-Fib_GEMs-V6344
Genes (11): LPAR2, F8A3, CLNK, GPR34, MSMB, MYO7A, TFR2, ACTL8, MSR1, GZMM, AGR3

Column: pcbi.1010761.s009.xlsx-Fib_GEMs-V6345
Genes (10): TNNC1, P2RX5, MORN3, GPR55, CLEC5A, MYO7A, GIMAP5, SIDT1, P2RY13, LTA

Column: pcbi.1010761.s009.xlsx-Fib_GEMs-V6347
Genes (14): CASS4, SIGLEC10, MZB1, PLA2G6, BCAS1, LRG1, JAKMIP1, TMIGD2, PRSS57, TXK, UCN, GIPR, CD300LB, ATP1A3

Column: pcbi.1010761.s009.xlsx-Fib_GEMs-V6348
Genes (10): ESR2, LILRA1, CLDN3, MS4A4A, GABRP, GSTA1, PCDH12, TNFRSF8, HEPHL1, MS4A2

Column: pcbi.1010761.s009.xlsx-Fib_GEMs-V6349
Genes (11): SLAMF1, ABCA7, PARD6B, KLRC4, CLEC5A, LPAR5, KLK8, UTS2, IRF5, ZNF831, TNFSF8

Column: pcbi.1010761.s009.xlsx-Fib_GEMs-V6350
Genes (15): PNMA5, SBK1, MSR1, ZBTB18, TMPRSS11B, MBOAT1, NLRC4, CPA3, TAL1, FOXP3, CTLA4, RNASE7, MPZ, HK3, KRT4

Column: pcbi.1010761.s009.xlsx-Fib_GEMs-V6351
Genes (11): BLNK, SCGB1A1, ATP1A3, SCIMP, REM2, FOLR2, LAX1, MCEMP1, TGFBR3L, CARNS1, PARP15

Column: pcbi.1010761.s009.xlsx-Fib_GEMs-V6352
Genes (12): SPRR2B, CD200R1, OPRM1, TSPOAP1, PCOLCE2, ESR2, BLNK, GDPD1, TPD52, XCL2, SSTR3, LGR6

Column: pcbi.1010761.s009.xlsx-Fib_GEMs-V6353
Genes (12): KLRK1, PDE6B, BTK, LPAR5, UTF1, ZNF831, CLEC4G, PAX5, ABCA7, TNFRSF17, TFEC, KRT1

Column: pcbi.1010761.s009.xlsx-Fib_GEMs-V6354
Genes (11): NRROS, TESPA1, OPRL1, TMPRSS11B, SEZ6, NLRC3, SCEL, TPSAB1, LPAR5, OPRM1, CCR6

Column: pcbi.1010761.s009.xlsx-Fib_GEMs-V6356
Genes (12): MSR1, LY9, FCGR2B, CD3G, ADGRF1, CD300C, CXCR2, CD200R1, NOD2, BFSP2, GGT1, WBP2NL

Column: pcbi.1010761.s009.xlsx-Fib_GEMs-V6358
Genes (9): CD244, TMPRSS6, SPRR2B, SHISAL2A, SCML4, KMO, GPR34, FCER2, TTC22

Column: pcbi.1010761.s009.xlsx-Fib_GEMs-V6359
Genes (11): SMIM22, TMPRSS6, ANKRD22, HASPIN, APOA1, CCR6, MYO7A, KMO, WBP2NL, FOLR2, GABRP

Column: pcbi.1010761.s009.xlsx-Fib_GEMs-V6360
Genes (13): CLEC4G, CCR4, ZNF552, TESPA1, PTPRO, VIPR1, CD40LG, TMC5, LTA, TMIGD2, CIMIP2B, SCEL, CLNK

Column: pcbi.1010761.s009.xlsx-Fib_GEMs-V6362
Genes (11): B3GAT1, TTC16, IL22, ZNF831, CIMIP2B, ZNF571, PIP5K1B, GPR55, LILRA1, HAMP, CLEC4C

Column: pcbi.1010761.s009.xlsx-Fib_GEMs-V6363
Genes (13): PSD4, GPR34, PPIAL4G, TAL1, ANKRD22, IL9R, TESPA1, GSTA1, GIPR, FAM177B, TPSB2, OPRM1, WDFY4

Column: pcbi.1010761.s009.xlsx-Fib_GEMs-V6364
Genes (11): TM6SF1, CD300LF, SOWAHD, KCNK5, CABP4, CLEC4C, PIP5K1B, GATD3, PGLYRP2, TLR1, INSL3

Column: pcbi.1010761.s009.xlsx-Fib_GEMs-V6365
Genes (10): CYSLTR1, CD300LF, MS4A2, TASL, GPR160, F8A3, STATH, PRSS57, RHEX, LGR6

Column: pcbi.1010761.s009.xlsx-Fib_GEMs-V6366
Genes (12): CD244, GFI1, ADGRF1, MSMB, TNFRSF8, PARP15, BANK1, STATH, ZNF831, FCER1A, ZKSCAN2, WDFY4

Column: pcbi.1010761.s009.xlsx-Fib_GEMs-V6367
Genes (11): MS4A1, PADI4, SLC9B1, P2RY13, GPR18, FCRL1, ANO9, ERP27, SLC6A14, SHD, OTOA

Column: pcbi.1010761.s009.xlsx-Fib_GEMs-V6368
Genes (11): CLNK, XCL1, DRC2, OPRM1, SLC14A1, CXorf65, GSTA1, CLEC5A, TNNT3, IGLL5, KMO

Column: pcbi.1010761.s009.xlsx-Fib_GEMs-V6370
Genes (11): UTS2, SLC2A14, ZBTB32, FOLR2, CST6, LRRC26, SSTR3, BFSP2, IL36G, DLEU7, ERMN

Column: pcbi.1010761.s009.xlsx-Fib_GEMs-V6371
Genes (14): PRG4, ATP8B4, BLM, VPREB3, SIDT1, BTK, CIMIP2B, CR2, XCL2, OVOL1, CD300LB, CXorf65, IL12RB2, PIK3CG

Column: pcbi.1010761.s009.xlsx-Fib_GEMs-V6372
Genes (10): LTA, TLR7, ENPP4, A2ML1, IL18RAP, CCR2, ARL11, MS4A1, PIP5K1B, B3GAT1

Column: pcbi.1010761.s009.xlsx-Fib_GEMs-V6374
Genes (12): P2RY10, SCEL, FOLR2, SSTR3, XCL1, SLC6A14, AMY2B, FPR2, ZGLP1, SIGLEC5, FAM25A, CLCA4

Column: pcbi.1010761.s009.xlsx-Fib_GEMs-V6375
Genes (10): CD209, SSTR3, MSMB, CARMIL2, LAIR2, BCL2L14, IL17RB, ZC3H12D, MBNL3, TMPRSS2

Column: pcbi.1010761.s009.xlsx-Fib_GEMs-V6379
Genes (12): IL12RB2, PAX5, XCL1, ZBTB32, ZBTB18, VSIG1, MBNL3, SCML4, SIGLEC14, MSLN, CD1C, ERP27

Column: pcbi.1010761.s009.xlsx-Fib_GEMs-V6380
Genes (12): KRT4, SOSTDC1, CLEC10A, BANK1, FAM3D, CIMIP2B, CXorf65, FCRL1, CEACAM5, GSTA1, GPA33, OTOA

Column: pcbi.1010761.s009.xlsx-Fib_GEMs-V6381
Genes (14): PRG4, TPSAB1, PGLYRP2, GSTA1, DHRS9, CCR5, GPA33, IL1A, SBK1, CPA3, TESPA1, LCE3D, IRF5, DNASE1L3

Column: pcbi.1010761.s009.xlsx-Fib_GEMs-V6384
Genes (10): ACTL8, CD200R1, TNFRSF17, KIR3DL2, CD244, GFI1, SMIM22, SMIM5, ARL11, CEACAM21

Column: pcbi.1010761.s009.xlsx-Fib_GEMs-V6385
Genes (10): UTS2, EBI3, PKHD1L1, TMPRSS6, ESR2, ENPP4, CHIT1, CNR2, SPINK2, AOC1

Column: pcbi.1010761.s009.xlsx-Fib_GEMs-V6386
Genes (11): BFSP2, TTC16, IL26, DEGS2, LRRC26, LPAR5, PSCA, P2RY13, NEFL, CLEC4C, GLT1D1

Column: pcbi.1010761.s009.xlsx-Fib_GEMs-V6387
Genes (11): SIGLEC5, CEACAM4, LILRA1, CTSG, AGR3, PIP, GFI1, TMPRSS11A, SCEL, LAIR2, SNAI3

Column: pcbi.1010761.s009.xlsx-Fib_GEMs-V6388
Genes (11): PAX5, AOC1, ZNF257, CEACAM5, SMPD3, DNHD1, MYB, GPR34, TMIGD2, PKHD1L1, BICDL1
